Paper: PMC9456514
Source: Rummagene, which extracts columns of genes from supplementary tables. Genes are given as human symbols even where the study used another organism, and not in the table's order.

Column: ijms-23-09922.nxml--aa_1
Caption: subunits or PAPs, suggesting a spatial proximity between these subunits within the PEP complex (**Table 1**)  Characterization of the proximal proteins in the S. alba PEP fraction using crosslinking-MS. Selection of the 12 best hetero-dipeptides is presented with the corresponding protein partners, crosslink score, peptide sequences, position and crosslinked amino acid with a relative position to the peptide. The overall dipeptides are given in Table S2K5S6K3K2K1K7S1K6T4K8
Genes (5): RBM8A, RPS20, KRT3, KRT1, RPS15

Column: ijms-23-09922.nxml--aa_2
Genes (6): KRT1, KRT3, KRT7, KRT5, PSMD1, CD4
